Paper: PMC12509402 (part 1 of 5)
Gene lists read by software from the paper's tables and supplementary files (Rummagene). Names were converted to human gene symbols, whatever the organism studied; row order is not kept.

Column: 12974_2025_3543_MOESM3_ESM.xlsx-NoCoCul_vs_NoApop-gene
Genes (1273): WEE1, SLC2A11, SNIP1, DLEU7, MAP1LC3B, ETF1, SNX10, SRSF6, NR4A3, UBAP1, RFTN1, DNAJC24, CRISPLD2, SLC41A2, MMP19, BACE1, LEF1, P2RX7, PSEN1, TRIB1, MCOLN2, BCL2A1, ITGA5, KLF6, FBXO31, TAGAP, OAT, ZNF442, SLC38A2, PIK3AP1, YWHAG, RASGEF1B, RALGDS, SH3GL1, TSC22D2, SLC33A2, SBNO2, SYDE2, FMNL3, SEMA4A, ADAM17, H2AC7, C5orf22, EPG5, C11orf96, ZFAND2A, SPNS3, CD55, BBS2, TMEM144, TYW1, SFXN2, NFKBIE, PTPRE, WDR47, PRDM1, SLFN5, TAF1D, CECR2, SCYL2, FADS2, NOTCH2NLC, DUS1L, CDC42SE1, CITED2, NUDT8, SPG11, ITFG2, NDRG1, PLEK, ARHGEF6, NLRC3, ATP6V1H, SRC, TNIK, MBOAT2, WDR54, EFCAB14, SLC15A3, TBXAS1, DUSP1, ID1, LGALS2, ZNF302, TRIP10, SLC45A4, AMZ2, TFEB, SGPP1, RAB2B, ORAI2, NPC1, MED26, HBEGF, SLC11A2, FAM177A1, CDK14, RNF19B, ZHX3, TNFAIP3, ING4, NFKBIA, TNFRSF10B, GBE1, HIP1, PIK3R5, TNFRSF14, MAP2K4, TRAF3IP3, GALM, NCOA4, ING1, LACTB, RFLNB, LMTK2, PSTPIP2, ANKRD7, TIMP3, DCAKD, CCDC134, CD274, RAP2C, CNNM4, PPP1R18, TOB2, HECA, MX1, RASD1, FRMD6, CSPP1, TADA3, GFRA1, ZRANB3, DNTT, CFD, SDC4, IRF9, IRX5, GEMIN4, TENT5A, FBXO16, SREBF1, INPP5A, PDGFB, HPSE, PXYLP1, PPP1R2, UBE2D1, ATP6V1C1, IGSF9B, SLC25A45, ARMC2, METRN, ZC3H12C, DIS3, CCDC186, SKI, MSH4, ARC, SIK3, BCL11B, KLHDC3, OTOA, PPP2R1B, ZC3H12A, EIF3J, IL1A, BAZ1A, SDS, ACBD3, ARHGAP25, MOSMO, PLK3, ZCWPW2, SEMA6B, HUNK, BTG2, CMTM6, HES5, DNAI4, GPHRB, TMEM177, DDIT4, SESN1, NFKBID, COPA, APBB1IP, HES1, TIMELESS, BMERB1, GOT1, ORC1, SNAI1, ZNF512B, STRAP, PLSCR1, RGL1, PYGL, GRHL1, H2BC11, GIMAP2, DCP1A, SNCA, TSHR, UBE2O, BAMBI, RAB30, ERBIN, RGS2, TNFAIP2, P2RY8, NXN, FAM13A, PDHX, ERRFI1, BTN2A2, EGR2, IRF1, SIRAL2, MAD1L1, NLRC4, KDM6A, RAPGEF2, ZNF235, PIGZ, FCGR2A, CACHD1, PTPN12, PTPN22, TNFSF9, SOCS3, SPACA6, JUNB, ZNF410, EHD4, LRRC8B, C1orf56, ASF1A, RASSF5, DHFR, CCL3, GTPBP1, EIF2AK3, DAZAP2, ERN1, ABL2, ALG8, PHGDH, ABHD10, DNAJB1, BICDL1, SUSD4, GK, ZHX2, HIVEP1, CTR9, FAM184A, TECPR2, IER3, MTRF1L, CLEC12A, SLC2A6, C17orf67, FERMT2, NOS1AP, GANC, NMD3, IGLL1, PPM1D, RAG2, BAIAP2, DUSP5, NBN, S1PR3, RCOR1, BRCA1, CXCL2, SERPINF1, CCL20, SLC19A2, PCNX4, EHD1, EAF2, RGS16, AK9, CHUK, NR4A1, FOSB, UGDH, PARVB, FNIP2, FXYD6, PPCDC, NPPC, DMXL2, NTN1, ARL4A, FAM222A, ANKRD33B, KCTD1, GPR183, ZNF709, INTS12, MMP2, KLF10, DHX37, LRRC37A3, ATP2C1, NOTCH2, RRN3, PRR11, CDS2, PRIM2, GCNA, CXCL3, PTER, NIBAN1, ATP2A2, AZIN1, SELENOP, C14orf39, TWSG1, GPATCH3, SAT1, HHIP, FKBP4, ARHGEF10L, FARP2, CCL2, IL18, RBM41, RBL2, ZFP14, GRAP2, UBE2H, HTRA1, IRAK1BP1, KLHL15, GNA13, HEXIM1, CDC7, PRAME, ZFYVE9, MAP3K21, RIPK2, VEGFA, H3C2, COXFA4L3, DDB2, TLE1, H3C8, H1-0, MAST1, MT1G, ASS1, SERTAD3, TGFB1, CTSC, LYN, HGSNAT, CTSK, ARSG, SEC61A2, H3C12, ME1, SIRT5, G0S2, IL6ST, SPINT1, TRAF1, BEND4, GNA15, NHLRC3, ABCB9, SDCBP, EXO1, TENT4A, GPR137C, HLA-DPB1, FAM227B, NAMPT, ARL17B, PTPN1, FAXDC2, ARL4D, TICAM1, RBM48, B3GNT2, GAS2L3, IRF8, MARF1, HSPB1, RAB7A, ICAM1, PARD6G, SYTL3, NPTN, TAF4B, DGKD, H4C5, RNF138, PPP1R3E, BHLHE41, ATP1A3, GSDME, KCNG3, ABI1, MAL, BTG3, NFE2L3, FPGT, NPAS2, RIPOR2, PHF7, NECTIN2, B4GALT5, CPD, NDEL1, HLA-DMA, ASTL, AHR, TUBG1, HDIP1, HLA-DMB, OLR1, HYAL2, CD96, SOD2, IL4I1, NUMB, LILRB4, SSRP1, MSH5, PTPRJ, RFC3, GBP1, PIM3, FLT1, CHRNA7, KRCC1, OXSR1, ANKRD12, PLAU, EGR3, CDT1, APOBEC3A, CXCL1, ZSCAN2, PHKG1, ST7L, NXF1, SMAD7, YPEL1, LRIG3, EML4, MLIP, MB21D2, MAP3K8, H2AC14, SOX11, PRIM1, PHACTR1, GADD45B, NDUFAF7, ADAM9, HMGCS1, CD83, TIPARP, PAG1, VMP1, LNX2, IER2, RILPL2, IER5L, PLAG1, CLSTN3, SPATA2L, BIRC3, OPTN, SLC12A2, MYLIP, LETMD1, CEBPB, REL, SMC1B, H2AC20, IKZF2, PLEKHF2, TLR2, FAM107B, ANKRD37, PPME1, CSF1, NEIL3, CCDC85C, PRP4K, SERPINH1, CCL5, FADS3, PEAK1, PLPP3, MGLL, PEX5L, SLC41A1, JMJD6, SKA3, FPR1, ZNF467, NFIL3, HDX, RNF103, DRAM1, RNF185, ZNF440, IQSEC2, ABCF1, CRY1, SPATA13, KLHL25, SCARB1, ENTPD7, ABCA1, GFM2, PLA2G7, SYTL1, XBP1, SMAD3, PRKCD, ZNF133, ATP2A3, SERTAD1, PPP1CB, PPIF, BTAF1, TCEAL9, NFE2L2, UPRT, DEPP1, STXBP1, ATP6V1B2, PTGER3, RHEBL1, SLC25A33, ZNF580, FSCN1, PWWP2A, MXD1, SLC16A13, LENG8, SLC20A1, ITGA3, CEMIP2, RYBP, SPN, ST3GAL1, MT-ND6, ZBED3, FAM110A, PSAT1, GCH1, DNAJC15, JAG1, PDE4D, H1-3, NFKBIB, FBXO33, GTSE1, LACC1, GFPT1, DUSP10, FOLR2, MND1, SIRPB2, RND1, RHOQ, SGK1, CTH, RUNX3, HS3ST2, CDC14A, H4C3, AGPAT4, TOR3A, TMEM135, SGPP2, SLAMF7, CEP68, SCML1, UPF3B, DENND5A, PARD6B, CSRNP1, EFNA1, ABTB3, SQSTM1, LHFPL2, MCTP1, SOCS1, R3HDM2, GXYLT2, RNF170, TXNIP, CCZ1, AAMDC, LITAF, FNDC3B, LDLR, CRTAM, TNF, ACSL3, GATA2, ITK, RC3H1, CLK1, MAGED1, STX11, RABL2A, ANKMY1, TCEANC2, RASSF2, SERPINE1, PDE4DIP, ALCAM, SUSD6, KHDRBS3, YES1, TMPRSS9, ZFP90, CDK7, MFN1, PRH1, SATB1, PLAUR, PPP1R13B, ARHGAP4, MATCAP2, LARP4, RGS18, HHEX, TRIM56, LDAH, NT5DC3, RELCH, EMID1, POU3F1, USP6NL, SYNE1, ZNF436, NRP1, ADM, GDF15, IFRD1, UGCG, MBTD1, GDAP2, KLHL23, ECD, COG3, PABPC4, MAP2K3, CLEC4E, RAB21, ARHGEF7, FOSL2, SLC25A44, TRIM66, JAM3, TRIM62, PID1, CADM2, PSMG4, HCK, PTGS2, UST, CD58, BID, CDKN1A, RSKR, PLIN2, MAPK6, FCGR3A, CENPV, RUVBL2, TJP2, MSMO1, TXNRD3, SAMD8, TCF7L2, LRRC1, PDE4B, IL18BP, SPC24, PRKCG, ZSWIM6, SLC2A13, LONRF1, PNRC1, NLRX1, EPHX2, ZNF397, E2F1, SLC39A10, STX16, TMEM260, ITPKB, ARL8B, ACSL5, A2M, ID2, PIGU, KBTBD8, TSPAN5, ALAS1, TYW1B, VSIG4, C21orf58, PPARD, AP5Z1, P2RX4, TCP1, ETV3, CNR2, SLCO3A1, GFPT2, EXT1, SLC7A1, MARCO, ZNF823, ABHD3, MARCKS, ATG2B, PIGX, FLACC1, SNX25, FOSL1, ATF3, ZNF652, SPESP1, MZB1, ADCYAP1, ZBTB46, NINJ1, WTAP, JUND, BAG3, NEK10, MAP3K9, XRCC2, ZFP36, FHIP1A, KIF1B, CCL8, CCL4, ESR2, H2BC15, HSPH1, PHLDA1, NFKBIZ, LZTFL1, ZNF280D, RIT1, TAF6, UPP1, NRARP, LGMN, ID3, NUS1, NCF1, OSM, APAF1, SAMSN1, MIA3, RBL1, NFKB1, KCNMB4, STX4, RAB20, CCL18, VPS37B, RECK, NDUFAF2, LRRC34, CD22, HYPK, DEDD2, NRP2, ERP27, SLA, TNNT1, ZNF33B, ATR, EDRF1, DNAJC1, KDM6B, TMED5, MTF1, MX2, GLI4, CXCL8, PALM2AKAP2, FRMD4A, HLA-DRA, IRAK2, ZNF678, EEIG1, ERO1B, POLR2J3, DNAH14, MFSD6, CMKLR1, HIVEP2, RHOB, MOB4, CHML, ATP2B1, SLC49A4, CRIM1, PDLIM5, ULBP1, DDX21, ADGRE5, TEX14, TRA2A, CCDC18, SNX9, PRKCQ, KLF2, H2AC11, SLC6A20, GIMAP7, PSD3, COQ10B, ZNF248, OR3A2, F3, AIG1, H1-2, GPR132, NAPEPLD, SGTB, LRRC63, KPNA4, IFI6, HPS4, PAAF1, OASL, KIF3A, ASMTL, GIMAP1, IFFO2, ZKSCAN1, HSPE1, TARS3, NMT2, FBXL14, RHOH, VPS26A, MARCHF1, RDM1, AGO4, ADGRE2, C15orf40, MAPRE2, CNNM2, MKRN3, TP53BP1, LRP4, C1orf52, HIF1A, CXADR, GDF11, TP53I11, GRAMD1A, CD44, MTAP, LCOR, STARD5, NCAPD2, ARIH1, TMEM38A, MMAB, ZNF594, RCL1, HES4, MTCH1, WIPF1, RRAS2, TANK, TRA2B, DIPK2A, PTGER4, TSPAN33, USP12, SLC35E2B, MAML2, MYCN, P4HA1, ZNF345, ARPP21, ITGA4, MS4A7, RRBP1, STARD4, CAMK2G, NUP43, ANGPTL4, INTS6L, ATF7IP2, ACSL1, PHLDB3, NR4A2, AMD1, TPRA1, CYTH3, SAMTOR, MTMR14, MYO7B, SLC39A14, DUSP2, NMRAL1, DAPK3, S100PBP, ATP1B1, IGSF6, KANK1, KYNU, ENGASE, HSPA5, DPM1, MCL1, CHORDC1, HLA-DQA1, RELB, ADTRP, MRPL18, DYNC2I2, TLE4, RASA3, SLC25A25, MXD3, CBR4, ZNF101, KCNE3, TXNDC16, ELOVL4, RP2, ZC4H2, JUN, NFATC1, YTHDF3, TNFAIP6, BCHE, ZNF766, IL1B, KCTD19, OTUD1, PMS1, PHF8, GIPR, LGALS3, ATP8A1, PCF11, ZFAND3, CACYBP, SESTD1, ZC3H6, ZNF697, IDI1, ARMCX3, DOCK4, MPEG1, GLUD1, SIRPD, NDST3, HLA-DPA1, ARG2, TANC1, TMEM138, NKRF, TEAD1, AHRR, HACL1, WHRN, HYCC1, ETS2, NFAT5, PXDC1, CCL3L3, RCSD1, RNF144B, MLKL, KLF5, LCP2, AP1S3, CLIC4, VPS51, SYNJ1, TXNL4B, TRAF3, ARHGAP19, CATSPER2, MSC, TAF13, CCSER1, SACK1D, RARRES1, EAF1, FPR3, DPYSL2, STK24, ARHGAP31, TOB1, CA8, GPHRA, ZBTB10, HERPUD1, CAPS2, DNAJB11, ZNF267, RNF215, ZBTB11, NAB2, MAGI3, TCAIM, TFAP2C, HELB, MAPRE1, IRAK3, INTS6, BCL6, CLCN5, AP1G1, EPB41L5, CYLD, CCDC102B, CTNNAL1, PI16, CCDC194, MAFA, HSPA1A, H3C11, PPP6R3, TAF4, TP53BP2, CD40, GSAP, HSPA6, FAM241A, ALDH1A1, SMURF2, ACVR2A, RAB8B, GPR84, GMNN, JADE1, CDC42EP3, G3BP1, ATP1A1, CD80, EGR1, CCR5, DNAJB6, DDX3Y, ZNF169, MYO1G, PPP1R15A, SYNC, ELL, PTGIR, SLC2A3, SPAG9, OSTM1, ZCCHC10, MARCHF3, OXLD1, ATP1B3, TMEM80, FLVCR1, KLF4, SHB, ABTB2, NFKB2, NAE1, GNG7, GPANK1, PRIMPOL, SNN, MARCHF6, PTPRO, ZNF627, TMEFF1, PARD6A, SMURF1, TRIM26, PRPF18, TAMALIN, ACOX1, ITGB3BP, MAP7D3, RNF145, TOM1, ICAM3, HSPA4L, CCL22, S100Z, LSS, KIAA1549, C5AR1, DAPK1, HLA-DQB1, BRD3, LILRA2, PSME4, TSEN2, DGLUCY, ABCC3, VPS45, SRGN, MRTFA, B3GNT5, TVP23C, RALGPS2, EREG, RAB11FIP1, KMO, DENND4A, ATP13A3, HSP90AA1, MAFF, XPR1, AREL1, H2AC25, FAM91A1, CCNK, SLC30A4-AS1, CABCOCO1, DIS3L, CRYZL1, SLC35G1, GEM, FCAR, ICOSLG, DGKE, CCNYL1, MFSD2A, NUPR1, RAB37, DHX36, PRXL2C, NOP58, CCL4L2, DYRK1A, DHRS7B, IER5, SLC43A2, CCDC170, CASP8, ABCC4, BHLHE40, ARSB, CARF, BMP8A, WDFY2, SLC14A1, MAPKAPK2, PI4KB, HSPA1B, SERPINE2, ZNF44, CDCA7, FOS, ARF5, CD2, MSX1, FKBP5, UBASH3A, PELI1, LPCAT3, USPL1, AFF4, GALNT18, GNAI3, DNAJB4, PPP1R15B, UAP1, CD74, DOCK9, AHSA1, ENOSF1, EPSTI1, AGAP3, VPS37C, MEX3B, GADD45A, LILRB5, TSPYL2, HEY1, CCRL2, ZNF574, GYS1, H3C4, PTK7, PIGB, B4GALT1, PPFIBP1, RASL11A, VIPR2, MECR, APOLD1, HAMP, SLC35E4, UBE2E1, STX5, SLC1A3, SLC66A2, CALU, LUZP1, CCNL1, PITPNA, SIK1, GPR174, INVS, SPATA7, BCL3, RND3, KIF24, ZNF367, HACD2, MOB3C, DOT1L, DIPK1A, MYADM, TRIM36, KIF15, NT5DC2, H2BC4, MAN2A1, INSIG1, TSC22D1, H1-5, ATP11B, FFAR2, ATG101, TULP4, ZNF581, DISP1, PTX3, RNASE1, IFNGR2, CH25H, GBP2, BRWD3, PRAM1, KCNN4, DNASE1, VAV2, AMPD3, CDKN1C, RHPN2, MREG, HLA-DRB1, ARL5B, NLRP3, TXNDC11, PTGER2, CYB561A3, SKIL, BOLA1, YPEL4, STK40, GIMAP4, RBM34, LYPLAL1

Column: 12974_2025_3543_MOESM4_ESM.xlsx-Sheet1-gene
Genes (405): STAC, NUDT1, BCL2, BAK1, MCF2L, CTSB, TOX, ISG15, ZDHHC14, MRPL53, TMEM65, GTSE1, MFHAS1, TOMM22, ACOT13, AP1S1, ZDHHC15, MX2, ZNF827, RFXANK, ZNRD2, PCGF5, FAM241A, ACVR1C, CYB5R3, KLF3, ZNF618, BCL2L11, RNF144A, TCF7L2, SELPLG, TDP1, CRTAM, MCCC1, PIF1, PDGFD, ZNF337, SLC16A3, SORCS1, LSM5, ISCA1, NDUFS2, EIF4EBP1, RUNX2, SPAG7, RILPL2, MRPL12, DMAP1, SETBP1, RHOBTB3, SLC24A3, LAG3, NCALD, SMARCE1, HMGB2, SEL1L3, CCDC7, CEMIP2, PSMA1, RGS10, PFDN6, STAMBPL1, H2AC20, RASSF3, TMED3, PSMB6, RPS15A, SHKBP1, MTHFD1L, STX4, CHCHD5, MYO9A, NOS1AP, ITGA1, PPP2R2B, PRF1, AP1S2, TNFRSF10A, PQBP1, DPP4, NDUFB10, ZFYVE9, PDAP1, SKAP2, NTNG2, SAMD3, SERPINB1, DOCK3, ARHGAP18, ATP8B2, TRIM27, LYN, ERC1, ARHGAP10, MPZL3, CMA1, PATJ, CHURC1, PIN4, SPN, IFI27, TRIAP1, ANKRD35, RAB24, TPD52, POLDIP2, MYO1D, CNIH4, IL15, SLC44A1, RNF7, MAN1C1, ARHGAP12, PSMD6, CCND3, KLRD1, FGFBP2, TMEM106A, SRBD1, TMEM263, VPS37B, RFWD3, LDB2, MYC, ANKRD42, KGD4, MRPL13, HGSNAT, NME1, FCMR, ATP5F1B, PSMD13, ADTRP, PIN1, SIRT2, CPE, BBX, IAH1, CCDC85B, HACD4, KANSL1L, PPP1R13B, GALNT3, IVNS1ABP, MYL6B, EIF3I, POMP, IL18R1, DNAJC8, RAN, FRY, GZMB, MX1, GLRX5, ZBTB38, SLC25A5, SF3B5, DDHD1, DNAJB11, PAM, CRACR2A, PSMA4, ZNF569, SLAMF1, MT2A, ZC3H12B, PCNX2, MRPL20, MRPL11, MAGED1, LLPH, SIK1, SAMTOR, YWHAB, NUBPL, PER3, KIFAP3, SNRPA, IMMP2L, HEBP2, FCHO2, BICD1, HERC4, MKI67, NDUFS3, FLNA, COPS4, CDC25B, GZMK, H2AJ, APOBR, SYNE2, RASGRP2, SLC4A10, CD160, SUPT3H, LAGE3, SNX25, ATP5PB, CLYBL, HDAC9, NDUFAB1, GNB2, NR3C2, SSBP2, MXD4, NDUFB7, SEPHS2, BAZ2B, SERGEF, MTSS1, HMGB3, SMIM7, PLEKHA5, MAP2K6, ST8SIA4, TXN2, NCBP2AS2, ATF3, ABCA5, ARPC5L, TUFM, SUPT4H1, MTFP1, VAV3, SIVA1, APOE, HAVCR2, MRPS24, CIB1, SLC16A7, NOSIP, GRAMD1B, ATP8B4, ANKH, PAXX, CD244, JAZF1, MRPS30, ZCCHC14, CDK4, POLE4, PLCB1, TMOD2, ADA, TNFRSF10D, CPT1A, FAM120B, PMVK, EAF1, NBDY, IL12RB2, CD7, FAM53B, ARHGAP5, GLMP, LRIG2, USP18, ABLIM1, DRC9, HSBP1, SLC4A7, SLC5A3, CCDC32, MRPL34, PCBP1, STMN1, COMTD1, SNRPD1, DDRGK1, CLCC1, TSNARE1, CDKN2B, CA1, IRF4, UST, GZMA, DUSP10, PITPNM2, SCUBE1, CD38, JADE2, USP20, GNAQ, LY75, MT1M, EZH2, CENPF, ARHGAP32, PHACTR1, MBOAT1, CPQ, PTPN12, NDUFA5, PSMD4, URGCP, IL7R, PLAC8, CLTA, ATP6V0B, CKS2, TUBA1A, NRIP1, MRPL27, DUSP4, TPM1, ZBTB16, MRPS21, MRPL47, CLIC5, DAXX, AOAH, KLHL6, GTF3C6, SBNO2, VPS25, DR1, DOK6, MTRR, SNX24, LMO4, GNLY, TRAPPC3, OSER1, ADAP1, NT5DC2, AHR, GALNT2, ZNF346, UCP2, ANKRD6, CRIM1, MED30, TMEM127, JAML, RESF1, ARMC2, NEDD4L, INSIG1, MCTS1, PRKAG2, MT1E, ARSG, EHBP1, PHLPP1, CHCHD1, ELOF1, UBE2L3, PM20D2, MRPL28, BACH2, PLEKHG1, FAR2, CYSLTR2, ANAPC15, KATNAL1, TPGS1, ZMAT1, MYO6, NCOA7, ST8SIA1, ADAM23, NT5DC1, H1-3, BANK1, LSP1, COMMD8, CKLF, PHLPP2, FAM117A, TNFRSF10B, RETREG1, ARHGAP6, PNPLA7, GARRE1, POLR2F, HSD17B10, SNRPD2, FAM13A, EDARADD, MRPL9, ANK3, CEP43, RAP1GAP2, TRAPPC5, NUDT21, UNC119, RYK, CFP, AKT3, BHLHE40, KLF2, ABHD6, FER, DHRS3, MSL3, EVI2A, ZYX, CARD16, SUMO3, KLF8, SLC9A7, PDE9A, CCNB1, VWA8

Column: 12974_2025_3543_MOESM6_ESM.xlsx-Cluster_0-gene
Genes (330): RPL13, EVI2B, RPL24, MAGED1, ITGA1, RPL37A, RPL30, RPS15, PLP2, REX1BD, TTC39C, NR3C2, EIF1, TSPAN5, PABPC1, NFATC2, IMMP2L, TMEM131L, RPS5, SEPTIN6, RPS7, RPLP2, DENND2D, RAP1A, LMBR1, ARSG, ZEB1, RESF1, CYSLTR1, JAZF1, TMEM123, ARHGAP5, EXT1, COA1, ATP5MC2, ITGA6, TSPO, SLC2A3, ZNF827, TLK1, SPINT2, GZMM, SOCS1, TOMM20, RASGRP1, VAMP8, PSTPIP1, CCND3, RPS20, ERN1, TUBA4A, CUTA, ZSWIM4, EEIG1, NACA, EXOC6B, STIM2, TNFAIP8, CD244, RPS19, SKAP1, THEMIS, ANTXR2, RPL23, RPS29, RFTN1, NFKBIZ, CAMK4, AKT3, CD2, MPZL3, BCL2, EEF1A1, SATB1, PNRC1, GRAMD1B, TC2N, BTG1, RPS23, RPS3, DENND1B, BICDL1, RPL35A, PAG1, ASAP1, TAB2, KANSL1L, PECAM1, SMDT1, BTF3, RPS11, ABTB3, TOX, NIBAN1, ST6GAL1, MDFIC, EIF3K, LYAR, PIP4K2A, IL7R, ARHGAP18, FUOM, PDE4B, VWA8, SIK3, ERC1, JUN, GZMK, RPL36AL, CSF1, EEF1B2, SLC16A7, CD96, RETREG1, RYK, PPP2R2B, ZNF618, SEL1L3, GALM, DMXL2, RPL15, MCF2L, PCNX2, GOLGA4, OST4, ATP8A1, MGAT5, LTB, PACS1, TNFSF4, MAN1C1, MYL12A, RPS4Y1, RPL9, KTN1, DIPK1A, TNKS2, CNN2, SEPTIN1, RPLP1, AHCYL2, TUT4, RPS9, FOSB, CDC14A, RPL34, MBNL1, ARIH1, NEK7, TMC8, MGAT4A, RUNX2, RPS10, RPL38, RPL23A, MFHAS1, DUSP1, RNASE4, PSIP1, DHRS3, RASGEF1B, GPR183, NCOA7, GOLM2, ATM, NME3, RPL41, RPL13A, RGS1, SLAMF1, RPL27A, RCAN3, CD3E, RPL14, NABP1, RPL26, TPT1, GIMAP7, RPS25, SUCLG2, FLT3LG, FUT8, KMT2A, TOB1, WWP1, RPS12, RPL21, PDE7A, SFMBT2, ANK3, MYCBP2, EIF3F, SCAPER, RPS15A, PARP8, CHN2, MYO1D, KCNA3, RPS14, KRTCAP2, STK4, GATA3, INPP5A, ANKRD6, RASA1, NPM1, RPL7A, JUNB, RPLP0, SPOCK2, RPL28, CPQ, RPL6, RPS17, RPL22, CKLF, ST8SIA1, EEF1D, FOS, PCNX1, CYB5A, PFDN5, RPL8, CCDC50, LRIG1, AHR, PLAAT3, ATP8B2, CCNL1, RPS8, ITGB1, TENT5C, STK17B, RPS24, ARHGAP26, CEP112, GPRIN3, SAMD3, DOCK10, RPL3, CASK, RPL18, EEF1G, PLXNC1, COMMD6, RPL36, TNRC6B, RPL27, DDT, RPS26, PDK1, ZFP36, CTSW, NME2, ARL6IP5, GNAQ, RPL10A, ICOS, TOMM7, CEP85L, RBPJ, KIAA1671, RPL32, NEDD4L, ARHGEF33, DYRK2, MIF, DGKA, SYNE3, RPS4X, NDFIP1, ARHGAP10, RPL10, RBMS1, RPS21, TCF7, ALDOA, ANKRD12, RPL31, CARD11, GAS7, EVL, RPS16, FYB1, CD69, SOS1, SEPTIN9, RPL11, PLEKHG1, ST8SIA4, FCMR, RPS18, JUND, COTL1, RPL29, VIM, NT5DC1, SLC4A7, RPS27, CRIM1, ZNF609, GYPC, MPP7, SUPT3H, RPS27A, RPS28, RPL12, PDCD4, FAU, DPP4, TMEM14C, ADAM23, HSP90AB1, GIMAP6, GIMAP5, SENP7, STX3, TMEM87B, RACK1, CCDC91, GRAP2, UBA52, INPP4B, RBL2, S100A6, RPL19, CYLD, RPS13, SYNE2, LY9

Column: 12974_2025_3543_MOESM6_ESM.xlsx-Cluster_1-gene
Genes (279): TPD52, DOCK5, MOB2, ETS1, ABCA1, KIF1B, LNPEP, TSPO, REXO2, P2RY8, HECA, RAB27A, PTMS, KLRF1, SPATA13, ITM2A, TUBA1A, CYRIA, DYNLL1, AHNAK, TESC, AKAP13, SORL1, AAK1, ANKRD44, KLRD1, MBP, LRRFIP1, TSPAN2, BTBD9, RSU1, PTTG1IP, CD84, PDE4D, GNAI3, OSTF1, CDC42SE1, CDKL5, PIK3R5, TLN1, PDE3B, TSC22D3, S100A4, TRERF1, BRD7, CD226, CEP78, SYTL3, UBR5, KLRK1, CD6, PTPRJ, TFDP2, EML4, IQGAP2, MYO9A, OXSR1, ISG20, WDFY1, FBXL17, RAPGEF2, ULK2, CSPP1, CD3D, GOLIM4, ARHGEF3, CALM1, RNF144A, TTC3, SYNE1, CLEC12A, CERKL, PRKCH, ADAM12, ARHGAP32, GDE1, VOPP1, CYTH1, FRY, UBL3, B2M, ATP2B1, SRPK2, SLC11A1, GZMB, ROR2, TBX21, RABAC1, ANXA1, MYO1G, ZFYVE28, HERC1, XPO6, HEG1, HLCS, DAPK2, DISP1, PRR5L, MSH3, HCST, JAKMIP2, ENPP4, MAPRE2, SLC25A4, CEMIP2, NRROS, APBB2, NISCH, TMEM156, PXN, SERPINB9, KAT6B, CCDC167, KLF13, BCAS3, PPP3CA, FER, SMAD3, IDS, INPP4A, DIAPH1, KLRG1, ABRACL, CD5, TNIK, CLIC5, SH3BP5, TMEM50A, ADGRG1, SELENOW, PPP2R2B, SLCO4C1, URI1, CA5B, ISCA1, CIB1, POM121C, SPN, ITGA4, CD3G, RUNX3, SYT11, RGCC, NKG7, ILRUN, RASGRP2, EHBP1, TMTC2, S100A10, FLNA, CPD, SSBP4, TNFRSF18, RIPOR2, EFCC1, RASSF3, CAST, RHOBTB3, PLEK, FKBP5, IL7, FGFBP2, CRIP1, CCSER2, LRRC8C, PDZD8, PAM, CMA1, STAMBPL1, PLAAT3, NLRC5, XYLT1, BHLHE40, SERPINA1, DOCK11, CAPG, KLF12, KIAA0040, AGPS, STK39, TRPS1, STAT5B, TBPL1, CST7, CD48, ATXN7L1, RNF125, CFAP92, NR3C1, EFCAB11, MXI1, TNFRSF1B, INPP5F, RGS9, CX3CR1, RORA, CAMKMT, ITGAL, BCL9L, RASA3, SLCO3A1, GLRX, SNRK, AP1S2, RB1, ATP2B4, GALNT3, RABGAP1L, NTN4, ZBTB38, MGST3, PRF1, CRY1, DNAJC1, APC, GLIPR2, RNF149, GNG2, TGFBR3, ZEB2, SYTL2, EMB, CD52, IL15, KLF3, PTPRC, EMP3, FNDC3B, KLF2, SLAMF6, FAR1, ANXA2, STK38, UBE2H, GZMH, SH3KBP1, SNTB1, PPP3CC, SRM, FAM53B, HIVEP1, PPP1R12A, SH3BGRL3, GPR141, S100A11, SERTAD3, NHSL2, BIN2, EHMT1, MPZL1, ADIPOR2, PLEKHG3, RAP1GAP2, TMEM181, ABLIM1, AGPAT4, CLECL1, MARK3, PLEKHA5, RRAS2, RAP1B, ITGB2, GLCCI1, MTPN, KAT2B, CAPN2, VPS13B, PRR5, BABAM2, LYST, USP28, ARID5B, TXNIP, MADD, TMSB10, TMEM154, ARL15, FBXW7, PRKCA

Column: 12974_2025_3543_MOESM6_ESM.xlsx-Cluster_2-gene
Genes (861): DNMT1, CENPP, BIRC5, GEN1, LIN52, SSRP1, SMS, ADRM1, SNF8, SMARCE1, AURKAIP1, GNB2, NDUFA6, CDCA8, MYBL2, PDS5B, NET1, NDUFS8, VDAC3, TPX2, PPP1R14B, GNLY, RAP1GAP2, MRPL47, ATP5F1D, MRPL28, MPHOSPH9, CRIP1, SNRPA, BOLA3, SEM1, KIF15, BRCA1, DNAJC9, CDC25C, C1QBP, LSP1, LMAN2, CD74, APRT, RGS3, SAMTOR, UFC1, MCM10, CBX1, ROMO1, DPM2, SNRPD2, CDCA3, EXOSC8, MRPS26, PIN1, RAD18, HSPD1, RAN, RFC1, MYL6, BUB1B, PDLIM7, PCNT, UQCRH, FANCA, SKA3, PPIH, ENO1, CMAS, ATP5PB, TXN2, PHB1, PFN1, UBE2S, RPA2, UFD1, ADORA2B, SNRPD3, NDUFS2, SMC2, POLE, MCM7, PRC1, ADA, DDX46, FKBP2, EIF4A3, MRPS16, GTF3C6, HNRNPL, TPRKB, ATP2A3, CARHSP1, CDT1, HEBP2, ELOB, MACROH2A1, HPRT1, SGO2, TPI1, FEN1, H2AX, PFDN6, ACOT7, PSMD8, HJURP, NOP56, HMGA1, RAD51C, PTBP1, COX7B, PSMD14, IL12RB2, MAPRE1, SMC4, RBPMS, TIMP1, MTBP, CKAP2L, MELK, ECT2, RAD23A, HINT2, CENPO, POLD3, AP2M1, NDUFAB1, H1-5, CENPC, ELOC, STOML2, MPST, VDAC2, TXN, CBX5, HIRIP3, APMAP, E2F8, SNX3, MRPL22, NUCKS1, KIF20B, VIM, UBR7, RHEB, TTK, PSMA6, RPL22L1, RBBP8, CCT5, KIF23, PPP1CC, CNIH4, DBF4, DIAPH3, CEP85, RBX1, RAD51, PTTG1, POLE4, POLE3, MCM4, CCDC18, SHCBP1, CHAF1A, IFI27, ARHGAP11A, COPS9, NHP2, UBB, MASTL, VRK1, ATP5MF, OAZ1, NSD2, NDUFV1, FBXO5, CD38, GZMB, BRCA2, SPC24, TRAPPC5, EIF3I, CDC45, DTL, GINS1, CLSPN, PTP4A2, GNG5, CKS1B, CNP, PRIM1, INCENP, SLX1A, CENPW, DEK, MCM8, PGK1, COPE, PSME2, ITGB1BP1, ISG15, FOXM1, IFI27L2, ITGB7, LIN9, CENPM, MCM3, NRIP1, FLNA, TMEM109, XRCC6, SLC29A1, ATP5MJ, SKA2, TRIOBP, TPM3, RNASEH2B, LDHA, DAZAP1, HINT1, MCM5, CYTIP, TFDP1, PSMD1, ESCO2, TK1, RRM2, BOLA2B, ATP5F1B, RNASEH2A, LSM8, NDUFB11, NCAPG, TAF10, RALY, ANAPC15, ATP5PF, MED30, PSMD13, NASP, CHEK1, CEP192, COXFA4, PUF60, TUBA1B, GZMA, ALYREF, NCAPD2, PPM1G, APOBEC3G, CDKN2D, TMEM258, LMNB2, SNRPD1, RBL1, ANXA5, MPC2, HDGF, SIVA1, MYO1G, HNRNPA3, TRIM37, CCDC34, TMSB15B, SERBP1, ANAPC11, ZRANB3, CDCA5, CCDC124, PHPT1, ANP32B, TRNAU1AP, SLC25A3, ANKRD39, PSMA2, POLR2K, ATP5F1C, PGP, SMC6, NDUFB9, MLEC, RPA3, SCLT1, POMP, PSMC5, PAXX, PSMD4, PRSS57, SPC25, AP2S1, COX6B1, SNRNP25, HSP90AA1, MAZ, NDUFS3, ARPC1B, GLE1, FABP5, NCAPH, TTF2, SAP18, MRPL34, UBL5, STK3, YWHAQ, NDUFA12, FANCC, CBFB, GPRIN3, CENPI, PPP4C, MRPL51, ABHD17A, SDF2L1, MAGOH, ARPC2, H2AC6, SRP9, NUP155, SLC71A2, RBM8A, DAD1, TIMM17A, RFC3, PPDPF, PLAC8, NUSAP1, INTS7, PRIM2, GZMH, ANXA2, TAGLN2, MIS18A, ILF2, SAE1, ANLN, BTG3, MRPL20, MAP7D1, TAF15, LSM2, RTRAF, NELFE, TOPBP1, CTPS1, AKR1A1, PSMB9, NDUFS6, HOPX, UCP2, MCM2, CCDC150, SRSF1, KIF11, BARD1, SGO1, DUT, PSMA4, SUZ12, DCTN3, STIL, CKS2, SPAG9, HP1BP3, PTPMT1, EDF1, CEP55, RCC2, POLR2J, MRPS14, EBNA1BP2, PSMB6, ASF1B, NUDT1, NMI, PSMB3, ENY2, AKT1, LSM4, PARK7, PDZD11, KIF4A, GPX4, YWHAE, SRSF10, FGFBP2, GTSE1, RBM15, E2F1, JPT1, CDCA2, CCP110, GUK1, APOL5, MDH1, MZT2B, BAZ1B, UBE2E3, HMGN1, ARHGAP19, RTN3, RNF168, HDAC1, GNAI2, H2AC20, SRSF2, ARPC3, VPS37B, PSMA7, PYCARD, CIP2A, ALMS1, MRPS18C, HSPE1, ANKRD28, SARNP, TRA2B, EMP3, SPATS2L, ARF5, BRIP1, MAD2L2, AP1M1, RABL6, HNRNPA2B1, AURKB, POC1A, IPO9, ORC6, PLK4, ARHGDIA, ZWILCH, BUB3, MRPS12, POLH, CIAO2A, DCTPP1, KNL1, RBM3, STMN1, NDC80, S1PR4, SNRPF, MCM6, CENPA, RNF157, MSH2, CNN2, GMNN, USP18, MAST2, SLC16A3, PBX3, PARPBP, WWOX, E2F7, KIF24, MRPL23, ERH, ATP5MC3, BSG, MRPL42, DYNC2I2, WDR62, CENPK, FAM111A, LMF2, RPS2, NDUFB1, NDUFB2, TMPO, BCAP29, HAVCR2, CDKN3, DDX11, ARF6, NUDT21, COPS3, ARHGDIB, COX5A, TYMS, CENPN, UBALD2, GLRX5, NCAPG2, FIBP, CENPF, MIS18BP1, NDUFA3, SLC25A5, RACGAP1, CEP152, CDK4, RNASEH2C, NONO, CCNB2, ATP1B3, SMC1A, SEC61B, IER3IP1, LSM5, RBBP7, HELLS, ZDHHC12, PRF1, DDHD1, NCAPH2, XRCC5, SLC20A1, CMC2, EIF4A1, TRAPPC1, TRAPPC4, LARGE1, YWHAH, HNRNPD, CHEK2, ITGB3BP, HNRNPA1, RPN2, SNRPE, SRM, CDC25B, UBE2T, MGME1, POLA2, GMFG, SAMD1, NUP210, P4HB, KNTC1, BAX, NEIL3, CFL1, SEC61G, TMA7, PDAP1, BID, GALNT3, MRPS11, HMGB1, LSM7, LAMP3, TMSB10, BANF1, HAT1, CDKN2C, LSM3, PTMA, YWHAB, ARPC4, MMS22L, ABHD17B, HMGB2, TUFM, CEP295, SSBP4, PET100, LIG1, RAD21, NDUFB7, MRPS15, WDHD1, SET, PSMA1, FBXO33, WEE1, CCNE2, B3GLCT, RHOA, ERCC6L, CENPE, AKR7A2, NAA10, EIF4EBP1, SERPINB1, PHF5A, RPS27L, PRR11, PSMA3, MRPL57, NDUFS7, PSMB2, STAG1, SRPK1, CSK, NRM, DBI, TRIR, ELAVL1, NDUFC2, ARL6IP1, COX20, PDCD5, CREM, HAUS6, CBX3, UBE2C, ANP32E, CALM1, MND1, CCT3, SNRPG, KIF14, FDPS, BRD7, PKMYT1, MTHFD1, PA2G4, HAUS4, KIF18A, EFHD2, CDC6, LMNB1, UQCC3, ATP5MC1, GINS2, XPO1, ARPC5, TAP1, PSMC3, PTPRCAP, PKM, UBE2I, BRI3BP, ATAD5, ATP5ME, SUMO3, HAUS8, NME1, LSM6, HNRNPAB, SLBP, PCNA, ACP1, TMEM160, MTFR2, SPAG5, LRR1, MXD3, PMVK, COX8A, RANBP1, RRP7A, BUD31, HBA1, SUB1, SRSF9, MTHFD2, DLGAP5, TSPAN2, CIT, RFC4, POLD2, TPM4, ARPP19, PRKDC, YBX1, TOP2A, CDCA4, RAD51B, COX17, NDUFB6, ASPM, GAPDH, RRM1, KNSTRN, POLE2, CALM2, HNRNPR, UBAP2, WDR76, SUPT16H, TUBB4B, CDK5RAP2, IFI6, CACYBP, BORA, PSMG2, EIF5A, SPN, CEP128, KLF2, CTCF, SYNE2, NDUFB4, PSMB10, LAGE3, TUBGCP3, CCNA2, U2AF1, GSTP1, H1-3, ZGRF1, KIFC1, DSN1, ACAT2, RAD50, KMT5A, TEX30, CCDC167, CCDC85B, IRAG2, NUCB2, UQCRC1, RPSA, TRAPPC6A, LGALS3, NDUFA11, CAP1, TXNL4A, RNPS1, IRF3, NDUFA1, HSBP1, CLTA, PTPA, MRPL27, ACTG1, RFWD3, ICOS, SETBP1, RAB24, PRDX1, DDX39A, DTYMK, H2AJ, LIN54, MRPL12, NUDC, CORO1A, PSMB7, G2E3, IFI16, NDUFB10, PRDX3, EWSR1, S100A10, SMIM7, BUB1, THY1, MPDU1, NUF2, PPP1CA, MRPL41, CLEC2B, HMGB3, RASGRP2, ARPC5L, RAC2, ATAD2, FANCL, CDC7, LCLAT1, PSMB8, KIF2C, STX2, POLR3K, ATP5IF1, MRPL13, CD7, CDK1, HMGXB4, NAA38, NKG7, MZT1, LBR, SRP14, USP1, COTL1, H2AZ1, WDR1, GSDMD, RBM17, PSMC1, DEPDC1B, RANGAP1, EBP, ACYP1, TMEM70, PCLAF, TRIM28, ATP5F1A, PFKL, RBFA, ZNF367, CKAP2, PCBP1, TALDO1, UBE2N, FAF1, TACC3, RBBP4, HSD17B10, POLQ, CPAP, GRK5, RFX2, PAGR1, EZH2, CENPX, NDUFA13, DCPS, PSMB1, AP1S1, DDOST, UHRF1, SLF1, H2AC7, KIF22, IDH2, CENPU, DYNLL1, KPNB1, APOBEC3D, FANCI, DUSP5, RAD51AP1, RECQL, H1-10, SLIRP, USP37, SRSF4, TUBB, DHX15, CKAP5, POLA1, HMMR, CYC1, NEDD8, SASS6, CLIC4, NDUFA7, PRELID1, TROAP, HMGN2, MKI67, MT2A, SLC2A4RG, SUMO2, CCT2, SMC3, SFMBT1, ATP6V1F, CDK2AP2, MRPL52, ILF3, NAPA, MCMBP, PSMD2, HSPA8, ATP5MG, ZFP91, SNRPB, HNRNPF, UBE2L3, NCAPD3, RPA1, LMO4, CALM3, KLRC3, PHF19, UQCRQ

Column: 12974_2025_3543_MOESM6_ESM.xlsx-Cluster_3-gene
Genes (293): IFI27L2, RAB27B, PDE4D, CALM1, STX2, CIB1, DERL1, RAPGEF2, CRIP1, DHRS7, SYTL2, NCR3, TMTC2, FGFBP2, BZW1, LGALS3, MADD, GNLY, SYTL3, S100A6, CX3CR1, EFCC1, GLRX, PTMA, SH3BGRL3, GRK5, ARID5B, EMP3, SEMA3G, RNF149, RAB27A, PDGFD, ICAM2, GTF3C1, ARPC1B, CST7, MCTP2, TMEM181, KLF2, PLEK, CMA1, CDKL5, CASP10, ATXN7L1, PXN, SPN, APBB2, KLRD1, TIMP1, TAGLN2, ITGB2, MATK, ACTR3, DRAP1, SYNE1, NR4A2, IL12RB2, IFI6, CD52, SELENOW, RPL21, MYO1G, LAT2, TLN1, OAZ1, KLRB1, RASGRP2, ISCA1, ENPP4, LARGE1, CDK17, MTPN, CAST, SRI, NUCB2, CCND2, HIVEP3, LFNG, PDAP1, RIN3, RNF144A, CD226, FAM3C, RNF11, STX11, IL2RG, TSC22D3, SERF2, GK5, ARAP2, CAPG, MSN, SNTB1, TXNIP, GZMH, RB1, PYHIN1, RHOBTB3, PITPNC1, TSPAN32, ABLIM1, SLCO4C1, SCML4, RGS3, RPL35, PIK3R5, ARHGAP32, SETBP1, B2M, METRNL, RUNX3, GABARAPL2, KIF1B, ITPKB, TFDP2, GOLIM4, ABCC1, ITGAM, APMAP, ITGAX, PLEKHA1, GNG5, ZHX2, BST2, MCOLN2, PIK3AP1, FBXW7, SERPINB9, AHNAK, LMO4, PRF1, RELB, SFT2D1, KLF3, DBI, CCL4L1, RPL17, GPR174, CD8A, SLC11A1, UBE2Q2, MAPRE2, UBL5, ABHD17A, SERTAD1, IL7, CD38, CYRIA, ANXA1, KLF12, AFAP1L2, HCST, EFHD2, INPP5F, SMAD3, CLNK, CD3G, ATP2B4, UBB, SLCO3A1, LYST, SPRY2, RAP1B, ANXA2, PTTG1IP, RRAS2, GPR141, MYL6, OSTF1, CD7, FLNA, IKZF2, IRAG2, OSBPL3, TXK, TSPAN2, SEPTIN7, POM121C, EEIG2, TMEM50A, PPP2R5C, SELENOT, LDHA, GLIPR2, KLRC3, PTPN22, ROR2, TNFRSF1B, CHSY3, PRDM1, MYL12B, IL21R, DLG1, SNRK, CMC1, SLC25A4, TNFRSF18, CDC42SE1, JAK1, USP28, S100A4, ME2, PRKAR1A, MAML2, FXYD5, FAR1, KIF13B, GZMA, GPR153, CTSA, S100A11, PDE4A, SLC44A2, PTPN6, PDIA3, RABGAP1L, CARD16, PLCB1, ACOT7, GZMB, RHOC, DNAJB14, JARID2, TM6SF1, DGKD, TYROBP, UBE2F, NKG7, CCDC69, CYTIP, HYCC1, PRKCH, CBLB, PARK7, CALR, ADGRG1, BCL2A1, TIGIT, MAMLD1, BABAM2, AGPAT4, REXO2, PTPRA, VAV3, APOBEC3G, UBASH3B, RGS9, NHSL2, TESC, IDS, LNPEP, THY1, CISD3, CEMIP2, HOPX, SH3BP5, FCER1G, HEG1, VCL, UCP2, SRP14, SERPINB1, CD247, KLRC2, DOCK5, COL11A1, ZEB2, GUK1, PRSS57, MOB2, HLCS, PRR5L, RIPOR2, RAPGEF1, MYO1E, KLRF1, CD3D, CAP1, SRGN, CCL5, SSBP4, CD63, UCHL5, ID2, TPST2, SEPTIN11, FAR2, ARPC5L, S100A10, RAP1GAP2, TBX21, ATP5MJ, DNAI3

Column: 12974_2025_3543_MOESM6_ESM.xlsx-Cluster_4-gene
Genes (236): NLRC5, HIVEP2, ICOS, ATF7IP, ASH1L, PIP4K2A, NBEAL1, SSBP3, MBNL1, RAP1GAP2, EIF4G3, PDE7A, AKAP13, DYRK1A, TNIK, CNOT6L, OGA, ZNF407, NCOA3, ARHGEF18, ANKRD28, SH3KBP1, CD8B, ABHD6, ATOSA, ATXN1, LARGE1, NFATC3, STIM1, CHN2, FYN, N4BP1, BACH2, ATP8A1, TMEM131L, SRPK2, ITGA4, RAPGEF1, FOXP1, TGFBR3, PSME4, CBLB, FGD3, MYO1F, KANSL1, IKZF1, XYLT1, RBPMS, CDC42SE2, HNRNPLL, IKZF3, TBL1XR1, RHOH, ARID1B, ADORA2B, KLF12, MPZL1, GSK3B, PARP8, SEPTIN9, GPRIN3, NEDD4L, RAB27A, PPP6R3, FBXW7, HDAC4, ANKRD44, CAMK4, MARK3, PPP2R5C, KDM6A, ANKRD11, NSD1, SEPTIN6, GLG1, SETD2, SETX, PACS1, STK10, SAMHD1, ARHGAP26, TASOR, UTRN, FUT8, SKAP1, ZC3HAV1, ATP10A, LRIG1, ELMO1, RUNX1, FAM222B, BCL2L11, BAZ1A, FHIT, TET2, CD38, RICTOR, ELL, GLCCI1, RFX7, JARID2, GATAD2B, RIPOR2, ABR, ZHX2, LRCH3, ABHD17B, THEMIS, PLAC8, MAP3K5, CAMK2D, INPP4A, TC2N, CCM2, PITPNC1, CDK17, GALNT3, LCK, SAMTOR, DENND1B, PREX1, BIRC6, UBE2H, ARAP2, DOCK2, TULP4, LRBA, HAVCR2, CAB39, ATF2, BICDL1, PHF21A, STK39, DDX17, CASP8, PICALM, EPB41, UBAC2, MARK2, NRIP1, AAK1, PRKCH, CELF2, VPS13B, ARID4B, RASA2, WAC, SEMA4D, CYTH1, RNF213, STK17A, VTI1A, GPR183, NCOA2, PDE3B, TBL1X, SLC38A1, GNB1, BCL11B, ITK, VPS37B, EML4, RAP1GDS1, ZEB1, SMG6, PRKCB, DNAJC1, WNK1, ATP2B4, FOXO1, ZMYND8, PRKCA, TNRC6B, BPTF, ARL15, ZNF292, GBF1, DDHD1, TRPS1, MED13L, CD6, KDM4C, GZMA, PECAM1, ITCH, COP1, GZMK, ABTB3, UTY, PNISR, MSI2, OGT, PCED1B, KAT6A, ZCCHC7, TBC1D1, MYCBP2, PLCG1, CHST11, EVL, COTL1, PAG1, GRAP2, ATXN7L1, SMAD3, CNST, IQGAP2, NSF, RORA, BMAL1, ZFAND3, CLEC2D, PRKCQ, CARD11, CDC14A, GPR107, IFI27, LYST, ITGAL, PTPRJ, ARHGEF3, EXT1, PPP3CC, FNBP1, E2F3, ARHGAP15, USP15, ZNF609, HIVEP1, SMCHD1, PDZRN3, ATRX, CSNK1G1, CEP85L, UBR5, USP34
